Paper: PMC6197131
Gene lists read by software from the paper's tables and supplementary files (Rummagene). Names were converted to human gene symbols, whatever the organism studied; row order is not kept.

Column: tfsr-3-1468538.nxml--Gene
Caption: 5′ non-homologous tails of poly (dTCCCC). The sequences of these primers are shown in **Table 2**  Primers used for SNaPshotADH1BADH1CALDH2CYP2E1*5BGABRA2OPRM1CHRNA3HYKKSLC6A4
Genes (8): SLC6A4, ADH1C, GABRA2, HYKK, OPRM1, CHRNA3, ADH1B, ALDH2
